Source: Rummagene, which extracts columns of genes from supplementary tables. Genes are given as human symbols even where the study used another organism, and not in the table's order.

Genes (5): CCL5, CCL17, CCL8, CCL2, CXCL10
Column: v1.xml-Table_2-Unnamed_0

Paper: PMC7006057
